Gene lists read by software from the paper's tables and supplementary files (Rummagene). Names were converted to human gene symbols, whatever the organism studied; row order is not kept.

Genes (9): GHR, ZDHHC9, ITGAV, SQSTM1, SSRP1, ITGA2B, ITGA5, DDIT4, MAF
Column: fvets-08-609883.nxml--Candidate_gene_official_symbol
Caption: sampling and do not allow for discriminating between cause and consequence of the syndrome (**Table 1**)  Selected candidate genes for porcine congenital splay leg identified by gene expression analysesMAFMyoD (MYOD1)MyoGP311 (NREP)MAFbx (FBXO32)ITGA2BITGAVGHRSQSTM1SSRP1DDIT4ITGA5ZDHHC9

Paper: PMC7952305
